Gene lists read by software from the paper's tables and supplementary files (Rummagene). Names were converted to human gene symbols, whatever the organism studied; row order is not kept.

Genes (495): A2M, AARSD1, ABI3BP, ACTN4, ACTR2, ACTR3, ADD1, ADH1B, ADH1C, ADH5, ADIPOQ, ADK, ADPRHL1, AHCYL2, AHNAK, AK1, AKAP12, AKR1A1, AKR1C2, AKR1C3, ALB, ALDH2, ALPK3, ANK3, ANP32A, ANXA1, ANXA2, ANXA5, AOC3, AP2A1, APEX1, API5, APMAP, APOA1, APOA4, APOH, ARCN1, ARHGAP1, ARHGDIA, ARHGDIB, ARPC2, ARPC4, ASAH1, ASPH, ASPN, ASS1, ATP6V1A, AZGP1, BASP1, BCAM, BGN, BKGD, BLMH, C1QC, C1S, C3, C4A, C4BPA, C5, C9, CALD1, CALR, CAND1, CANX, CAP1, CAPN1, CAPN2, CARNS1, CASQ2, CAVIN1, CAVIN2, CAVIN4, CCT2, CCT3, CCT5, CCT6A, CCT7, CD47, CDC42, CDH13, CENPV, CES2, CFB, CFH, CFL1, CHMP1B, CHMP4B, CIRBP, CKB, CLEC3B, CLIC1, CLTC, CLU, CMA1, CMPK1, CNDP2, CNRIP1, COBL, COL14A1, COL15A1, COL18A1, COL4A1, COL4A2, COL6A1, COL6A2, COL6A3, COL6A6, COMT, CP, CPA3, CPPED1, CRK, CRKL, CSE1L, CSRP3, CTBP1, CTSD, CTSG, CYRIB, DAG1, DCN, DCPH1, DDAH1, DDAH2, DDX1, DDX17, DDX39B, DHRS7, DHX9, DMD, DNAJB4, DNM2, DPP3, DPYSL2, DSTN, DYNC1I2, DYSF, EFEMP1, EFTUD2, EHD1, EHD2, EHD4, EIF2S1, EIF3G, EIF3L, EIF4E, EIF6, EMILIN1, ENO1, EPB41L2, EPRS1, ERAP1, ESYT1, ESYT2, ETF1, EZR, F13A1, FABP4, FABP5, FAH, FARSA, FARSB, FBL, FBLN1, FBLN5, FBN1, FDXR, FERMT2, FGA, FGB, FGG, FKBP2, FKBP4, FLNA, FLOT1, FLOT2, FMOD, FN1, FSCN1, FUBP1, FUS, G6PD, GALM, GANAB, GARS1, GC, GDI1, GGT5, GLIPR2, GLOD4, GNA11, GNAI2, GNAS, GPC1, GPD1, GPX3, GPX4, GSN, GSR, GSS, GSTM2, GSTM3, H1-0, H1-10, H1-4, H2AC21, H3-3B, H3-7, H4C16, HDGF, HLA-A, HMGB1, HMGB2, HMGN2, HNRNPA0, HNRNPA1, HNRNPA2B1, HNRNPA3, HNRNPC, HNRNPD, HNRNPH1, HNRNPH3, HNRNPK, HNRNPL, HNRNPM, HNRNPU, HP1BP3, HPX, HRG, HSP90AB1, HSP90B1, HSPA4, HSPA5, HSPB2, HSPB3, HSPG2, ILF3, IMPDH2, IQGAP1, ISYNA1, ITGB1, ITIH1, ITIH2, ITIH5, KCTD12, KHSRP, KNG1, KPNB1, LAMA2, LAMA4, LAMB1, LAMB2, LAMC1, LAMP2, LAP3, LASP1, LGALS1, LGALS3, LMNA, LMNB1, LMNB2, LRRC2, LRRC47, LUM, LYPLAL1, MACROH2A1, MAP2K1, MAP2K2, MAPK1, MAPK3, MAPRE1, MARCKS, MATR3, MCAM, MECP2, MFAP5, MRC2, MSN, MTAP, MTHFD1, MYDGF, MYH10, MYH14, MYH9, MYO1C, NAE1, NAGK, NANS, NAP1L1, NAP1L4, NES, NHLRC2, NIBAN1, NID1, NID2, NME1, NNMT, NONO, NPEPL1, NPM1, NT5C, NUCLEOLIN, NXN, OGN, P4HB, PA2G4, PACSIN3, PADI2, PAFAH1B1, PAFAH1B3, PARP1, PARVA, PBXIP1, PCBP1, PCBP2, PDCD6IP, PDIA3, PDXK, PFN1, PGD, PGLS, PGRMC1, PHPT1, PHYHD1, PITHD1, PLAA, PLS3, PODN, POSTN, PPIA, PPIB, PPIH, PPM1F, PPP1R7, PRDX1, PRDX4, PRDX6, PRELP, PRKDC, PRMT1, PRPSAP2, PSMB2, PSMC2, PSMC5, PSMD1, PSMD12, PSMD8, PSME2, PTBP1, PTPA, PURA, QKI, RAB11B, RAB1A, RAB1B, RAC1, RACK1, RALA, RALY, RAN, RAP2B, RDX, RHOA, RNH1, RPA1, RPL10, RPL10A, RPL12, RPL28, RPL38, RPL7A, RPL8, RPLP0, RPN2, RPS10, RPS11, RPS13, RPS14, RPS16, RPS17, RPS18, RPS2, RPS20, RPS3, RPS3A, RPS4X, RPS5, RPS7, RRAS2, RSU1, RTN3, RUVBL1, S100A11, S100A13, S100A4, S100A6, SCRN2, SEPTIN11, SEPTIN2, SEPTIN7, SEPTIN9, SERPINA1, SERPINA3, SERPINB1, SERPINB9, SERPINC1, SERPIND1, SERPINF1, SERPINF2, SERPING1, SERPINH1, SET, SFPQ, SGCA, SGCD, SGCG, SH3GLB1, SND1, SNRPD2, SNRPD3, SNRPE, SNTB1, SNTB2, SOD3, SPTAN1, SPTB, SPTBN1, SRI, SRSF1, SRSF3, SRSF7, SSB, ST13, STRAP, SUB1, SUMO2, SUN1, SUN2, SYNC, SYNCRIP, SYNGR2, SYPL2, TAGLN, TALDO1, TBCB, TF, TGFBI, THBS1, TKFC, TKT, TLN1, TLN2, TMED10, TMED9, TMEM109, TMEM43, TMPO, TNS1, TNXB, TPPP3, TPR, TRA2B, TRIM54, TSN, TSTD1, TTR, TUBA1B, TUBB, TUBB6, TXN, TXNL1, TXNRD1, TYMP, UBA1, UBE2G1, UNC45B, USO1, USP14, USP5, VARS1, VAT1, VCL, VCP, VIM, VPS26A, VPS35, WDR1, WDR77, XPNPEP1, XRCC5, XRCC6, YWHAB, YWHAH, YWHAZ, ZYX
Column: EMS222006-supplement-Supplementary_Table_2.xlsx-GAN_GDAP1-PG_Genes

Genes (204): AAMDC, ACAA2, ACADM, ACADS, ACADSB, ACADVL, ACAT1, ACO2, ACOT13, ACSL1, ACTA1, ACTA2, ACTBL2, ACTN2, AFG3L2, AIFM1, AK3, AMPD1, APOO, APOOL, ATP2A2, ATP5F1A, ATP5F1B, ATP5F1C, ATP5F1D, ATP5ME, ATP5MG, ATP5MK, ATP5PB, ATP5PD, ATP5PO, CHCHD3, CISD1, CKMT2, COQ7, COQ8A, COQ9, COX4I1, COX5A, COX5B, COX6B1, COX6C, COX7A1, COXFA4, CPT1B, CRAT, CS, CYB5R1, CYC1, CYCS, DBI, DECR1, DLAT, DLD, DLST, DUSP3, ECHS1, ECI1, ECI2, ELOB, ENDOG, EPM2A, ETFA, ETFB, ETFDH, FABP3, FAM162A, FASN, FH, FUNDC2, GLRX, GOT1, GOT2, GPT, GSTT1, GYS1, H1-5, HADHA, HADHB, HBA2, HIBADH, HSDL2, HSPB6, HSPB7, IDH2, IDH3A, IDH3B, IMMT, ISOC2, KRT16, L2HGDH, LACTB, LDB3, LONP1, LRRC20, MAOB, MB, MDH2, MGST3, MT-CO2, MT-ND4, MTCH2, MTX2, MYH13, MYH6, MYH7, MYL2, MYL3, MYL5, MYL6, MYL6B, MYOM3, MYOT, MYOZ1, MYOZ2, MYOZ3, NDUFA10, NDUFA11, NDUFA12, NDUFA13, NDUFA2, NDUFA5, NDUFA6, NDUFA7, NDUFA8, NDUFA9, NDUFB10, NDUFB11, NDUFB3, NDUFB4, NDUFB5, NDUFB6, NDUFB8, NDUFB9, NDUFC2, NDUFS1, NDUFS2, NDUFS3, NDUFS4, NDUFS5, NDUFS6, NDUFS7, NDUFS8, NDUFV1, NDUFV2, NEB, NIPSNAP2, NNT, NOL3, NRAP, OGDH, PCBD2, PCCB, PDHA1, PDHB, PDHX, PDLIM1, PDLIM5, PHB1, PHB2, PHKB, PHKG1, PPIF, PPP1R12B, PRDX3, PROB1, PTGES2, RIDA, SAMM50, SDHA, SDHB, SLC25A11, SLC25A12, SLC25A3, SLC25A4, SLC25A5, SLC25A6, SOD2, SUCLA2, SUCLG1, SUCLG2, SYNPO, SYNPO2L, TCAP, TMEM143, TMEM38A, TMOD4, TNNC1, TNNC2, TNNI1, TNNT1, TPM3, TST, TUFM, UCHL3, UQCR10, UQCRB, UQCRC1, UQCRC2, UQCRFS1, UQCRQ, VDAC1, VDAC2, VDAC3
Column: EMS222006-supplement-Supplementary_Table_2.xlsx-GAN_GDAP1-PG_Genes_1

Genes (156): A1BG, ABI3BP, ACTR1B, ADH1B, AFM, AKR1C2, AKR1C3, ALAD, ALB, ALDH1A1, ALDH1B1, ANKRD2, ANXA1, ANXA2, APCS, APIP, ARHGAP1, ARHGDIB, ARPC1A, ARPC1B, ARPC5L, ASAH1, ASPN, BGN, BLVRA, C1QB, C1QC, C4A, C4B, C9, CA1, CA2, CA3, CAMK2D, CAPG, CAPN2, CBR1, CD44, CES2, CHMP1B, CIRBP, CKB, CLIC1, CLIC4, CORO1B, CORO1C, CP, CPA3, CPPED1, CSRP1, CTSD, DBN1, DCN, DCUN1D1, DPP3, DPYSL2, DPYSL3, EIF1AX, ESYT2, EZR, F13A1, FABP4, FAH, FARSB, FBXO7, FUBP1, GBE1, GLIPR2, GPX3, GSN, GSR, GSTO1, GSTZ1, HDDC2, HNRNPH2, HPRT1, HRG, HSPA2, HSPB2, HSPB8, IDI2, IGLL5, ITIH4, KLHL40, KNG1, LGALS3, LMOD2, MB, MCAM, MUSTN1, MYBPH, NAP1L1, NEXN, NME2, NNMT, NRAP, OXCT1, PDCD6IP, PDXK, PFN2, PGM5, PITHD1, PLIN1, PLIN3, PON1, POSTN, PPIB, PRDX2, PRELP, PRPS1, PTBP1, RAB1A, RAB5C, RBP4, RPL19, RPL35, RPL38, RRAD, RRAS2, RUVBL1, S100A13, S100A4, S100A6, SERPINC1, SERPINF1, SET, SLC2A1, SLC4A1, SMTNL1, SPTB, SYNE2, TALDO1, TBCB, TGFBI, TGM2, THBS4, TKT, TLN1, TMEM43, TNXB, TPP1, TPPP3, TTR, TUBA1A, TUBB, TUBB2A, TUBB4B, TUBB6, TXNDC17, UCHL1, USP5, VAT1, VCL, VIM, VPS4A, XIRP1
Column: EMS222006-supplement-Supplementary_Table_2.xlsx-SORD-Unnamed_1

Genes (47): AAMDC, AGMAT, AMPD1, ATP5ME, ATP5MJ, BANF1, COL4A2, COL5A2, COQ9, COX5A, COX5B, COX7A1, COX7A2, COXFA4, CYB5B, DHRS7C, DPT, FBP2, HINT2, HMGCS2, HSPB6, LAMB1, LRRC20, MPZ, MT-CO2, MT-ND1, MT-ND4, MT-ND5, MYBPC2, MYH4, NDUFA5, NDUFB11, NDUFB8, NID1, PHKA1, PHKB, PHKG1, PIN4, PRDX5, PYGM, SIRT3, SKP1, SLC44A2, TINAGL1, TMT1A, TNNC2, UQCR10
Column: EMS222006-supplement-Supplementary_Table_2.xlsx-SORD-Unnamed_9

Genes (40): ALB, ALPK3, APOH, CALD1, CDH13, COL4A1, COL4A2, CSRP3, FBLN5, FBN1, FERMT2, FMOD, FUS, GNAS, H1-0, H1-10, H1-4, H3-3B, H4C16, HMGB1, HNRNPD, HNRNPL, ITIH1, LGALS1, NID1, NPM1, POSTN, PRELP, PRPSAP2, RRAS2, SH3GLB1, SNTB2, SRSF1, SRSF3, SRSF7, SUN2, THBS1, TNS1, VCL, XRCC6
Column: EMS222006-supplement-Supplementary_Table_2.xlsx-Intersection_Upregulated_Prots-Unnamed_1

Genes (63): ACTC1, ACTN1, AGMAT, ALDOC, AMBP, ANKRD2, APOE, ARL8A, CAMK2A, CD59, CILP, CILP2, CKM, CLIC4, COL12A1, COL1A1, COL1A2, COL3A1, COPS6, CRIP2, CZIB, DENR, DPT, DYNLL2, ECHDC3, EIF4H, F2, FHL1, FHL3, FTH1, FTL, GMPR, H1-2, HBB, HNRNPUL2, HP, HRC, LHPP, LIMCH1, LIMS1, LNPK, MB, MLIP, MYBPH, MYOC, PARVB, PLIN2, PNPO, RPL18, RPL36AL, RPS15, RPS24, RPS29, SCFD1, SEC22B, SOD1, SRP14, SSPN, THBS4, THEM6, TINAGL1, TOR1AIP1, UBE2V2
Column: EMS222006-supplement-Supplementary_Table_2.xlsx-Intersection_Upregulated_Prots-Unnamed_18

Genes (11): DBI, LRRC20, MAOB, MYH6, MYL6, MYL6B, NDUFB8, PCBD2, TCAP, TNNT1, TST
Column: EMS222006-supplement-Supplementary_Table_2.xlsx-Intersection_Downreg_Prots-Unnamed_1

Genes (193): AAMDC, ACAA2, ACADM, ACADS, ACADSB, ACADVL, ACAT1, ACO2, ACOT13, ACSL1, ACTA1, ACTA2, ACTBL2, ACTN2, AFG3L2, AIFM1, AK3, AMPD1, APOO, APOOL, ATP2A2, ATP5F1A, ATP5F1B, ATP5F1C, ATP5F1D, ATP5ME, ATP5MG, ATP5MK, ATP5PB, ATP5PD, ATP5PO, CHCHD3, CISD1, CKMT2, COQ7, COQ8A, COQ9, COX4I1, COX5A, COX5B, COX6B1, COX6C, COX7A1, COXFA4, CPT1B, CRAT, CS, CYB5R1, CYC1, CYCS, DECR1, DLAT, DLD, DLST, DUSP3, ECHS1, ECI1, ECI2, ELOB, ENDOG, EPM2A, ETFA, ETFB, ETFDH, FABP3, FAM162A, FASN, FH, FUNDC2, GLRX, GOT1, GOT2, GPT, GSTT1, GYS1, H1-5, HADHA, HADHB, HBA2, HIBADH, HSDL2, HSPB6, HSPB7, IDH2, IDH3A, IDH3B, IMMT, ISOC2, KRT16, L2HGDH, LACTB, LDB3, LONP1, MB, MDH2, MGST3, MT-CO2, MT-ND4, MTCH2, MTX2, MYH13, MYH7, MYL2, MYL3, MYL5, MYOM3, MYOT, MYOZ1, MYOZ2, MYOZ3, NDUFA10, NDUFA11, NDUFA12, NDUFA13, NDUFA2, NDUFA5, NDUFA6, NDUFA7, NDUFA8, NDUFA9, NDUFB10, NDUFB11, NDUFB3, NDUFB4, NDUFB5, NDUFB6, NDUFB9, NDUFC2, NDUFS1, NDUFS2, NDUFS3, NDUFS4, NDUFS5, NDUFS6, NDUFS7, NDUFS8, NDUFV1, NDUFV2, NEB, NIPSNAP2, NNT, NOL3, NRAP, OGDH, PCCB, PDHA1, PDHB, PDHX, PDLIM1, PDLIM5, PHB1, PHB2, PHKB, PHKG1, PPIF, PPP1R12B, PRDX3, PROB1, PTGES2, RIDA, SAMM50, SDHA, SDHB, SLC25A11, SLC25A12, SLC25A3, SLC25A4, SLC25A5, SLC25A6, SOD2, SUCLA2, SUCLG1, SUCLG2, SYNPO, SYNPO2L, TMEM143, TMEM38A, TMOD4, TNNC1, TNNC2, TNNI1, TPM3, TUFM, UCHL3, UQCR10, UQCRB, UQCRC1, UQCRC2, UQCRFS1, UQCRQ, VDAC1, VDAC2, VDAC3
Column: EMS222006-supplement-Supplementary_Table_2.xlsx-Intersection_Downreg_Prots-Unnamed_10

Genes (63): ACSF2, ACY1, ADHFE1, ALDH6A1, ALDH7A1, B2M, BANF1, BZW2, CALU, CYB5B, CYRIB, DCTPP1, DNPEP, DUSP29, DYNLRB1, EIF3J, EIF3K, ELOC, EZR, FITM1, GPX4, HSPB3, IPO7, KLHL40, KPNA4, KRT10, LMOD3, LRRC39, MAP3K20, MYH2, MYH8, MYL4, NIPSNAP3B, NLRX1, NME2, OTUB1, PADI2, PFDN2, PFN2, PGLS, PPA1, PPM1A, PRDX5, PSMA5, RAD23A, RBP4, RCSD1, RPIA, RPL10, RPL17, RPLP1, RPLP2, S100A6, SESN1, SGTA, SH3BGR, SKP1, SLC16A1, SORD, SYNJ2BP, UQCR11, VKORC1L1, YWHAQ
Column: EMS222006-supplement-Supplementary_Table_2.xlsx-Intersection_Downreg_Prots-Unnamed_17

Genes (79): ABI3BP, ADH1B, AKR1C2, AKR1C3, ALB, ANXA1, ANXA2, ARHGAP1, ARHGDIB, ASAH1, ASPN, BGN, C1QC, C4A, C9, CAPN2, CES2, CHMP1B, CIRBP, CKB, CLIC1, CP, CPA3, CPPED1, CTSD, DCN, DPP3, DPYSL2, ESYT2, EZR, F13A1, FABP4, FAH, FARSB, FUBP1, GLIPR2, GPX3, GSN, GSR, HRG, HSPB2, KNG1, LGALS3, MCAM, NAP1L1, NNMT, PDCD6IP, PDXK, PITHD1, POSTN, PPIB, PRELP, PTBP1, RAB1A, RPL38, RRAS2, RUVBL1, S100A13, S100A4, S100A6, SERPINC1, SERPINF1, SET, SPTB, TALDO1, TBCB, TGFBI, TKT, TLN1, TMEM43, TNXB, TPPP3, TTR, TUBB, TUBB6, USP5, VAT1, VCL, VIM
Column: EMS222006-supplement-Supplementary_Table_2.xlsx-Intersection_Upreg_Denerv_Sord-Unnamed_1

Genes (77): A1BG, ACTR1B, AFM, ALAD, ALDH1A1, ALDH1B1, ANKRD2, APCS, APIP, ARPC1A, ARPC1B, ARPC5L, BLVRA, C1QB, C4B, CA1, CA2, CA3, CAMK2D, CAPG, CBR1, CD44, CLIC4, CORO1B, CORO1C, CSRP1, DBN1, DCUN1D1, DPYSL3, EIF1AX, FBXO7, GBE1, GSTO1, GSTZ1, HDDC2, HNRNPH2, HPRT1, HSPA2, HSPB8, IDI2, IGLL5, ITIH4, KLHL40, LMOD2, MB, MUSTN1, MYBPH, NEXN, NME2, NRAP, OXCT1, PFN2, PGM5, PLIN1, PLIN3, PON1, PRDX2, PRPS1, RAB5C, RBP4, RPL19, RPL35, RRAD, SLC2A1, SLC4A1, SMTNL1, SYNE2, TGM2, THBS4, TPP1, TUBA1A, TUBB2A, TUBB4B, TXNDC17, UCHL1, VPS4A, XIRP1
Column: EMS222006-supplement-Supplementary_Table_2.xlsx-Intersection_Upreg_Denerv_Sord-Unnamed_10

Genes (19): AAMDC, AMPD1, ATP5ME, COQ9, COX5A, COX5B, COX7A1, COXFA4, HSPB6, LRRC20, MT-CO2, MT-ND4, NDUFA5, NDUFB11, NDUFB8, PHKB, PHKG1, TNNC2, UQCR10
Column: EMS222006-supplement-Supplementary_Table_2.xlsx-Intersection_DownregDenerv_Sord-Unnamed_1

Genes (28): AGMAT, ATP5MJ, BANF1, COL4A2, COL5A2, COX7A2, CYB5B, DHRS7C, DPT, FBP2, HINT2, HMGCS2, LAMB1, MPZ, MT-ND1, MT-ND5, MYBPC2, MYH4, NID1, PHKA1, PIN4, PRDX5, PYGM, SIRT3, SKP1, SLC44A2, TINAGL1, TMT1A
Column: EMS222006-supplement-Supplementary_Table_2.xlsx-Intersection_DownregDenerv_Sord-Unnamed_10

Paper: PMC7619715
